Source: Rummagene, which extracts columns of genes from supplementary tables. Genes are given as human symbols even where the study used another organism, and not in the table's order.

Genes (117): LZTR1, SMAD6, SOX10, ETV5, TGIF2, FOXI1, MSX1, PAX2, LMX1A, IRX2, FOXG1, TOX3, TP53, NSD1, PCNA, DNAJC1, YEATS4, MTA3, DACH1, HOMER2, BMP4, LMX1B, MEF2D, ZIC2, HEY1, FOXI3, NFKB1, PDLIM4, PHF20, TBX3, BCL2, POGZ, SIX4, PHF10, EYA1, SDHA, PAX3, TFAP2A, SETD2, DNMT3B, CITED2, CHD7, MORC2, DLX6, HDAC1, TBX1, CNTNAP5, ZHX2, FGF3, TRIM24, BCL11A, MYNN, TBX2, SOX2, SIX1, HMX3, SPRY2, ZIC3, ADNP2, IRX1, E2F8, TBL1XR1, DNMT3A, SOX9, MIER1, PSIP1, HPRT1, SP4, BCL7A, RYBP, SPRY1, ZNF423, DLX3, SOX3, DBX2, HMGXB4, HESX1, ZEB2, SIX3, MLLT10, SALL1, HIF1A, FOXN2, ING5, GAPDH, AXIN2, PNOC, AATF, EZH2, CCND1, IRX3, HSF2, OTX2, LEF1, ZNF217, EYA2, GATA2, DLX5, NPAS3, CDKN1B, FOXM1, SALL4, GBX2, PAX7, RRN3, STOX2, LRP11, SSTR5, PAX6, NSD2, ETV4, ZIC1, ZNF462, EEF1A1, HEY2, GATA3, ECE1
Column: 41598_2017_5472_MOESM2_ESM.xls-Sheet1-NANOSTRING_PROBE_SET_GENES_AND_TARGET_SEQUENCE
Caption: A NanoString probe set (Supplementary File **1**)  Supplementarty data set 1

Genes (99): LEF1, TP53, ECE1, CHD7, RYBP, DLX3, SOX2, IRX3, SALL1, CITED2, ZIC2, PAX2, FOXN2, TFAP2A, MORC2, PAX6, BCL2, ADNP2, SSTR5, ZNF217, SDHA, MSX1, HMGXB4, IRX2, GATA3, IRX1, AXIN2, LRP11, EYA1, ZNF423, CDKN1B, TBX3, HEY2, MLLT10, PHF20, HPRT1, TBL1XR1, PCNA, TRIM24, STOX2, OTX2, NFKB1, NSD2, DLX5, SIX4, DACH1, SOX10, TBX1, LMX1B, SIX3, AATF, BCL7A, SIX1, GAPDH, MYNN, YEATS4, GBX2, ZNF462, CNTNAP5, SOX3, ZIC1, SOX9, CCND1, CXCL14, MEF2D, PNOC, HESX1, TGIF2, ETV5, HIF1A, DBX2, SETD2, PHF10, PSIP1, EYA2, SP4, TOX3, EEF1A1, GPR160, EZH2, ZIC3, DLX6, FSTL4, ZEB2, KREMEN1, BMP4, MIER1, FOXM1, FOXI3, HEY1, HOMER2, HDAC1, PTPRU, POGZ, GATA2, DNMT3B, HSF2, DNAJC1, SALL4
Column: 41598_2017_5472_MOESM3_ESM.xls-FGF_6h-Normalized_NanoString_data_after_6hrs_culture
Caption: The transcription factor Pax**2**  Supplementary data set 2

Genes (99): KREMEN1, PCNA, ZIC1, EYA1, HEY1, HMGXB4, TRIM24, GAPDH, MLLT10, SIX3, STOX2, SOX3, SIX1, HOMER2, MSX1, CHD7, EZH2, TP53, YEATS4, EEF1A1, HDAC1, SETD2, MORC2, HSF2, SP4, TBL1XR1, FSTL4, ECE1, GATA3, ZIC3, GBX2, GATA2, CXCL14, PHF10, LMX1B, HESX1, BMP4, ZNF462, CDKN1B, SALL1, FOXI3, DLX5, TBX1, SOX2, FOXM1, POGZ, IRX2, MYNN, BCL7A, AATF, LRP11, ZNF217, FOXG1, PAX2, HIF1A, SDHA, ZHX2, ZEB2, PTPRU, MEF2D, CITED2, PAX6, SALL4, NFKB1, PHF20, SOX10, GPR160, DNMT3B, HEY2, FOXN2, ADNP2, MIER1, DBX2, NSD2, ETV5, SSTR5, ZNF423, SIX4, CNTNAP5, IRX1, DLX6, ZIC2, AXIN2, CCND1, RYBP, OTX2, BCL2, TGIF2, PSIP1, LEF1, TFAP2A, PNOC, EYA2, SOX9, DACH1, DLX3, HPRT1, DNAJC1, TOX3
Column: 41598_2017_5472_MOESM3_ESM.xls-FGF_12h-Normalized_NanoString_data_after_12hrs_culture
Caption: The transcription factor Pax**2**  Supplementary data set 2

Genes (101): MLLT10, PHF10, CDKN1B, SALL4, TRIM24, MIER1, GATA2, GBX2, EYA2, CCND1, SIX3, MSX1, SOX10, DLX6, CHD7, ZNF217, BCL7A, ADNP2, TOX3, GATA3, SOX2, HDAC1, SSTR5, MORC2, ZNF462, PSIP1, ETV5, FOXG1, CITED2, TBX3, LRP11, FOXN2, BCL2, SALL1, HIF1A, IRX3, ZIC2, HSF2, HMGXB4, IRX1, ZEB2, POGZ, PTPRU, EEF1A1, EYA1, MEF2D, TP53, NFKB1, DACH1, LEF1, EZH2, CXCL14, TFAP2A, AATF, PAX2, TBL1XR1, RYBP, FOXI3, SIX4, STOX2, PCNA, DNAJC1, FOXM1, LMX1B, AXIN2, NSD2, SETD2, HPRT1, ZIC1, ECE1, HOMER2, TGIF2, OTX2, PHF20, SDHA, YEATS4, SP4, BMP4, SOX3, DLX5, HEY2, HESX1, MYNN, ZHX2, DNMT3B, IRX2, ZIC3, GAPDH, PNOC, CNTNAP5, FSTL4, DBX2, ZNF423, GPR160, HEY1, DLX3, SIX1, TBX1, PAX6, KREMEN1, SOX9
Column: 41598_2017_5472_MOESM3_ESM.xls-FGF_24h-Normalized_NanoString_data_after_24hrs_culture; 41598_2017_5472_MOESM3_ESM.xls-SU_12h-Normalized_NanoString_data_after_12hrs_culture
Caption: The transcription factor Pax**2**  Supplementary data set 2

Genes (100): PCNA, HIF1A, AXIN2, IRX1, SP4, DLX5, HPRT1, SIX1, SETD2, HMGXB4, GBX2, EEF1A1, KREMEN1, TFAP2A, FOXI3, IRX3, ZNF462, CHD7, DLX3, GAPDH, ETV5, BMP4, HESX1, HDAC1, MYNN, SIX4, ZNF423, FOXM1, TBX3, DNMT3B, PNOC, CCND1, PHF10, MEF2D, LRP11, SDHA, ZNF217, MSX1, TBL1XR1, AATF, IRX2, ZIC1, SALL1, PAX6, EYA1, DACH1, BCL7A, TP53, CITED2, EYA2, OTX2, DNAJC1, DLX6, TBX1, LEF1, NSD2, GPR160, DBX2, HOMER2, YEATS4, ZIC3, ZEB2, SOX2, FSTL4, GATA3, SOX9, STOX2, PAX2, TOX3, SOX3, FOXN2, NFKB1, TRIM24, ECE1, GATA2, PSIP1, CDKN1B, HSF2, HEY1, ZIC2, PHF20, MLLT10, TGIF2, SOX10, MIER1, BCL2, CXCL14, HEY2, ADNP2, SIX3, PTPRU, MORC2, SSTR5, LMX1B, SALL4, EZH2, ZHX2, RYBP, POGZ, CNTNAP5
Column: 41598_2017_5472_MOESM3_ESM.xls-SU_6h-Normalized_NanoString_data_after_6hrs_culture
Caption: The transcription factor Pax**2**  Supplementary data set 2

Genes (98): DLX3, MLLT10, CITED2, SALL1, HPRT1, ZEB2, LRP11, TOX3, ZNF217, TGIF2, RYBP, SOX2, DNMT3B, EYA1, ADNP2, ZIC3, PHF10, DBX2, POGZ, FOXM1, SIX4, BCL7A, ECE1, CXCL14, NSD2, GATA3, KREMEN1, DLX5, CNTNAP5, TBL1XR1, FOXI3, OTX2, DACH1, PTPRU, FSTL4, PSIP1, IRX2, SETD2, MEF2D, GATA2, HSF2, ETV5, ZNF462, PCNA, HEY2, SP4, SIX1, HESX1, SOX9, LEF1, BCL2, FOXN2, SDHA, GPR160, HDAC1, ZNF423, SSTR5, MSX1, SOX3, SOX10, TP53, LMX1B, TRIM24, SALL4, TBX1, EYA2, CDKN1B, EZH2, PNOC, HEY1, MORC2, SIX3, AXIN2, CCND1, DLX6, AATF, TFAP2A, IRX3, HOMER2, GBX2, BMP4, IRX1, GAPDH, PAX2, MIER1, PAX6, MYNN, PHF20, EEF1A1, HMGXB4, ZIC2, ZIC1, CHD7, NFKB1, DNAJC1, YEATS4, HIF1A, STOX2
Column: 41598_2017_5472_MOESM3_ESM.xls-SU_24h-Normalized_NanoString_data_after_24hrs_culture
Caption: The transcription factor Pax**2**  Supplementary data set 2

Genes (57): ZNF423, GATA3, GBX2, NFKB1, SOX9, DLX5, CITED2, MEF2D, SOX10, PHF20, EYA1, HMGXB4, SOX2, ZNF217, POGZ, DLX6, PSIP1, LMX1B, HESX1, OTX2, HSF2, TRIM24, GATA2, DBX2, TBX3, SALL1, FOXN2, TOX3, PAX2, ZNF462, ZIC3, IRX1, FOXI3, TFAP2A, SP4, MYNN, IRX2, ZHX2, SALL4, ZIC2, TBL1XR1, SIX4, MYC, SIX1, ZIC1, MSX1, ETV5, LMX1A, FOXM1, EYA2, DNAJC1, DACH1, HIF1A, ZEB2, LEF1, SOX3, FOXG1
Column: 41598_2017_5472_MOESM4_ESM.xls-Sheet1-GENIE3_NETWORK_PREDICTIONS_TOP_500_INTERACTIONS
Caption: OEPs. It is likely that direct FGF targets and early response genes (Etv5, Gbx2, Foxi**3**)  Supplementry data set 3

Genes (99): HEY1, DLX3, DBX2, FOXN2, SALL1, NSD2, HMGXB4, DNMT3B, NFKB1, SOX3, FOXM1, MORC2, MEF2D, SOX10, ZNF462, TRIM24, TGIF2, GATA2, PHF20, ZIC2, HDAC1, DLX6, CCND1, HIF1A, BCL7A, SP4, MYNN, IRX2, EYA1, SIX3, HOMER2, GPR160, YEATS4, ZHX2, SSTR5, SOX9, ADNP2, CNTNAP5, TFAP2A, GBX2, PTPRU, SIX4, SDHA, HESX1, MSX1, KREMEN1, ZEB2, MLLT10, DLX5, GATA3, PNOC, IRX1, FOXI3, STOX2, DACH1, HEY2, LRP11, LMX1A, FOXG1, SIX1, CITED2, MIER1, TBL1XR1, HPRT1, SALL4, PAX2, TP53, MYC, PSIP1, AATF, EYA2, BCL2, POGZ, ECE1, RYBP, SETD2, BMP4, LMX1B, PHF10, EZH2, DNAJC1, ZIC1, TBX3, PCNA, GAPDH, SOX2, ZNF217, ETV5, OTX2, TOX3, TBX1, HSF2, IRX3, CDKN1B, AXIN2, CHD7, LEF1, EEF1A1, ZIC3
Column: 41598_2017_5472_MOESM4_ESM.xls-Sheet1-Unnamed_1
Caption: OEPs. It is likely that direct FGF targets and early response genes (Etv5, Gbx2, Foxi**3**)  Supplementry data set 3

Paper: PMC5522468
